Paper: PMC9643267
Source: Rummagene, which extracts columns of genes from supplementary tables. Genes are given as human symbols even where the study used another organism, and not in the table's order.

Column: 10047_2022_Article_1323.nxml--Cytokine
Caption: and concentrations used for the adsorption experiments of each cytokine are listed in Table **1**  Characteristics of cytokinesSDF-1αMIP-1 αMIP-1βRANTESGROaEotaxinIP-10MCP-1IL-8MCP-3CTACKMIGMIFIL-16IL-15IL-5IL-13IL-9GM-CSFIL-4IL-3IL-17AIL-2IFN-g
Genes (16): IL3 IL17A CCL7 CCL27 CCL5 IL15 MIF CXCL9 IL9 CCL2 CXCL1 IL4 IL5 CXCL10 IL13 IL2
